Paper: PMC12933912
Source: Rummagene, which extracts columns of genes from supplementary tables. Genes are given as human symbols even where the study used another organism, and not in the table's order.

Column: 12917_2025_5253_MOESM2_ESM.xlsx-PLA_T1vsT0-Unnamed_2
Genes (92): GPX1 RIOK3 PMM1 MPG GLTP HBM ASPM RIPOR3 TOX CNBD2 BPGM CCDC124 TGM5 UBE2O ERICH6 ALAS2 ACADSB ACSL1 PHOSPHO1 ECHDC3 RNASEH2C PLEKHA6 ANK1 PSMD9 KEL KLF1 ADD2 RHCE TGM2 DMAC2L AUNIP AZIN2 GATA1 POLR3K TRIM58 VDAC3 GCH1 MCM3AP PARVB PDE4A RGCC CRAT FN3K PPP2R2A CYB5A HAGH SULT1A1 ATP5IF1 CD82 ERAL1 ADIPOR1 GREB1L UROD ASB1 PCTP CMAS HMBS ANKRD9 SELENBP1 LYRM2 EPB42 UBB BLVRB SDE2 SLFN14 RNF11 MARCHF3 UBAC1 PSMD8 PRDX2 MARCHF2 MACO1 CAGE1 SLC40A1 MYH10 MARCHF8 GLRX5 APEX2 AAMDC CCNDBP1 GPA33 PRAF2 CARHSP1 RSAD2 CHMP4B RPS6KC1 OAS1 ID1 CLIC2 GAMT FECH CREG1

Column: 12917_2025_5253_MOESM2_ESM.xlsx-PLA_T2vsT0-Unnamed_2
Genes (633): AQP1 TTLL4 C5orf34 MATK KAT14 LASP1 ARHGAP31 GDE1 POLDIP3 SLC40A1 LYRM2 MACROD1 MXI1 SMAD7 LRRC8C CPT1A APEX2 EVL CPOX NUPR2 CEP104 CD74 INPP5D MAPK1IP1L TMEM127 HBM PSKH1 GALNT17 WDR44 ATG9A U2AF2 MEIG1 ATP6V1D ZNF19 PIGT GPHN CSNK2A2 SLC4A1 CNBD2 MIEF1 EXOC3 LDHD RGS9 TLNRD1 RNF157 RIOK3 SIDT2 POLR3K UROS GPA33 KCTD21 CAPZB RNPEPL1 FBXO30 YPEL5 PAQR9 BRPF1 SLC8A3 HBS1L OAS1 ACVR2A PARS2 FBRSL1 PC MRPS31 FCMR SLC11A2 IL2RG MOCS1 SLC25A48 CCR7 COX8A MACO1 PLEKHA6 GATA3 TRIM62 RNF11 ADGRL1 ANKRD52 MAG WIPF1 MARCHF2 ZNF106 ZNF687 GPRIN1 SP2 AZIN2 STRADB ANKRD6 SPOCK2 MYH10 PACS1 FOXRED2 PGD FTL PRRC2A TMEM107 PHOSPHO1 SSH1 SLC29A1 RIPOR1 DYNLT2B NEMP1 CDKN2D SEC24C KATNB1 ERAL1 PAK6 STIM1 SYVN1 PPP2R2A CCNDBP1 RIPOR3 CCR9 APOC1 ATP4A LIPH APBB1IP SNX15 SLC30A4 CXCR5 PTP4A1 FANCB KLF11 MATCAP2 NACC1 ARID1A BORCS5 SCARA3 ANKRD40 SLC6A9 DLG5 SLC14A1 TMCC2 LNP1 MEN1 OAZ1 MN1 LY6E NDUFB11 VDAC3 KLF12 ABR GPX1 EMC9 MARF1 BLVRA SRPRA CMIP NFIC PFKFB3 TAF1C CLIP2 PIEZO1 ASPM MAPRE2 TTC38 NUAK2 INO80D FLYWCH1 XPO7 KDSR MKS1 CRISP2 SIK2 KHSRP FAM241A PITHD1 PSMD8 UBAC1 CMAS POU6F1 RB1 GLTP VAT1 CILK1 NR6A1 PCTP SLC22A16 ZNRF3 FHIP2B RORC SLFN14 MARCHF8 ESPL1 INTS5 SCRIB NLRC5 GALNT2 PATZ1 SREBF1 TGFBR3 CYB5A TRIM58 PIGS CHMP4B RPS6KC1 TMOD1 FPGS MXRA8 FADS2 THYN1 VASH1 HLF DIAPH1 LATS2 HMGA1 FECH ADNP TGM5 NOTCH1 ARHGEF11 PHF2 ABTB1 TOB2 CFAP251 GLRX5 UBE2O EEIG1 PRR12 AKNA SLC38A12 BLVRB DMAC2L BICRA NCALD OAZ3 UBB CBX6 ZBTB3 ELAC2 SHTN1 PLAGL1 FN3K ID1 CREG1 SEPTIN4 MTSS1 FBXO32 LGALS9 ZBTB21 MMP9 ATP6V0C RNASEH2C MED12L TATDN3 SPTB N4BP3 PRC1 PIM2 SPECC1 H6PD ATP2B4 MGARP TENT5C SLC9A1 REXO2 NOL4L AXIN2 MTAP DTX4 RARA SEPTIN1 FRRS1 IFRD2 FBXO5 MRTFB NDUFB7 ARL6 GRB10 ATP5IF1 VGLL4 BACE1 POLQ PTPRS CRAT PKN3 ASB1 ATP13A2 REEP2 DEXI SLAMF8 RPRD2 AAMDC TMEM256 IL1R1 ASXL1 PIK3R6 TNFAIP1 RCN3 DCUN1D1 GTF3C1 ERICH6 MAP1S CBLB TMEM94 ELK4 RAB5B URB1 SEC16A SLC16A2 IFNLR1 SIPA1L3 PI4KA SZT2 G0S2 PIP4K2A CHST9 GPRIN3 RPL37A ENTREP3 NFATC2 UBE2H CBX5 RANBP17 JUP NFE2 CLIC2 CIPC PCNX3 SULT1A1 ADIPOR1 PRRC1 ST8SIA4 PSAP ZNF408 MKRN1 ARHGAP5 TTC31 ICAM4 EIF5A2 MTOR BTG1 TRIM14 INSL3 THBS4 ERN1 CARHSP1 NDUFA7 SLC26A6 ARHGAP17 KDM6B HMBS ZHX2 HIVEP2 PMM1 TMEM245 CD6 MAP4 TOX FOXK1 MTURN TSC22D1 NFATC1 MAML2 TMPPE ALAS1 SYNPO DLG4 CHERP KAT2A DR1 TMEM53 ELK3 ITSN1 SF1 R3HDM2 PRKACA MISP ARHGEF12 ATXN2L DCK SSBP3 TIAL1 SMARCD1 LANCL3 HIVEP3 LDLRAP1 ZNF385A CA1 IL2RB ZFP36L1 MINK1 TNRC18 TAC3 SCYGR4 SVIP MCM3AP MSN PDK2 NLRC3 MINDY3 KANK1 PHC1 IKZF3 ELF4 HGH1 BASP1 GATA1 ZNF311 NAV1 ADD2 FAHD1 MAFK CDC25C DKC1 CD79A BPI NDUFS8 CAGE1 TSPOAP1 ZFYVE28 NOL4 PCBP1 KHDRBS1 KCTD10 CRTC1 PRAF2 ZNF362 KPNA1 CCNYL1 BLOC1S3 LXN TPCN1 RPL17 SETDB1 ETV6 SETD1A SLC16A5 MAVS KMT2B BANP EPB42 SELENON PLBD2 TRERF1 PSMD9 NHERF1 TGM2 SP1 PRUNE2 REXO1 ECI2 PRDX2 RAB3IL1 H1-10 GPR174 PPM1A CBLL1 RSAD2 ATP11A ZHX3 GAS2L3 SRRM2 PKD1 CCDC124 DHCR24 SELENBP1 RTL6 NSD2 UCP2 PRRC2B TRIO ZNF319 FOXP4 SETD1B SFMBT2 GUCY1B1 GADD45A UNC5CL MAPKBP1 TUBG1 SMOX PHLDA2 ALAS2 FCER2 SLC48A1 SH3BGRL BCOR MPG PLXNB1 ASAP2 EPAS1 ZMIZ1 GCH1 AFAP1 RFX1 MARCHF3 GPR173 ZBTB4 KPNB1 DNAJC6 VENTX PPRC1 RFX7 DOCK3 FKBP1A SLBP TXNL1 COL6A2 ACADSB HAGH ZNF865 CD82 SRCAP ZNF425 LAMP1 ANK1 KIAA1549 RPTOR FNDC8 KIF24 RHCE SLC41A1 NELFA SREBF2 KMT2D GYPA CD2 OAF TRAK2 TFRC ALOX15 GPSM3 SPHK2 PFAS KLF1 GATAD2A UBE2F RGCC SPTA1 UROD POLR2A MEMO1 IFT27 RNF149 NR4A3 LRRC3C HDAC7 PABPC4 SEPTIN6 SLC25A37 MYC SEC62 PPP1R18 TSPAN2 TET3 RMND5A PXN RAI1 ZBED6 MANSC1 RABGGTA KEL SERF2 UQCRH PTPMT1 DAG1 NCKAP5L SDE2 ACSL1 NOL6 EBF1 BCL9L ARL4A PTPN21 FADS1 RUNX3 NCOA4 ABCB6 EPB41 KCNMA1 SMYD5 GABARAPL2 HEG1 GNG2 TAPBPL KMT2A UBE2R2 ECHDC3 PDGFD TBCEL GLOD5 THEMIS NDST1 TMEM109 ZC3H7B IL17RD BPGM AUNIP EP400 RHAG DNAH14 CANT1 RILPL2 BICRAL EMC1 HIVEP1 HGS RALGDS RELL1 SLC35F6 FAM168A BCAT1 TP53 THBS2 ANKRD9 MAML1 UBA52 TFDP2 BHLHE41 FAT4 EIF3F SF3B4 PARD3B NCSTN RNF10 TSHZ1 TERF2 SNX3 RBM38 VDR CCDC97 MLXIP KIAA1671 EPM2AIP1 GAMT GATAD2B CSNK2A1 CARMIL2 CNN3 HPS1 HSF1

Column: 12917_2025_5253_MOESM2_ESM.xlsx-SPI_T2vsT0-Unnamed_2
Genes (223): CLIC2 HBS1L SLC4A1 CLIC4 SLC22A16 SNX15 UQCRH SPTB AAMDC RB1 HBM GABARAPL2 CPOX DNAH14 NUPR2 RNF11 FN3K CRAT AHSP BCL2L1 SPECC1 NSD2 LDHD MARCHF2 GDE1 GPX1 APEX2 TIPE1 ID1 AZIN2 SLC8A3 RGS9 ISG15 CDC25C ACADSB MCM3AP MPG YOD1 ADD2 SCML2 CKLF GAMT E2F2 FTL DCUN1D1 STX2 TGM2 RIOK3 AQP1 ASB1 MRPS31 KAT14 RNF149 TRIM58 STRADB BPGM FAM161A CNN3 RHBDD1 LYRM2 UBE2O IL2RB ADIPOR1 ALOX15 EPB41 ESPL1 PARD3B UROD CHMP4B RIPOR3 ERICH6 PRC1 CALCRL UROS TXNL1 PPM1A PPP2R2A CARHSP1 MARCHF3 NOX1 SDE2 NCDN PITHD1 UBE2R2 CADM1 SDK1 MARCHF8 PTPMT1 CD82 FBXO30 ALAS2 ERMAP CSNK2A1 ATP9A PRAF2 TMCC2 EPDR1 ARHGEF12 CP B3GAT2 SELENBP1 CPQ GYPA MACO1 CCNYL1 PDGFD TTC38 PAQR9 LRP8 ICAM4 HMBS SCARA3 EPB42 ASPM CREG1 GLTP FECH GLRX5 CCNDBP1 STK32C CRTC1 ERAL1 KIAA1549 APOC1 SLFN14 KEL ARHGAP5 GPR173 MEMO1 FNDC8 ACSL1 SLC22A5 CA1 TBCEL PCTP POLR3K DNAJC6 FBXO5 FAHD1 TENT5C MIMS2 MMP9 CMAS ARL4A TSPAN2 PSMD8 CLEC1A CBX6 DOT1L GATA1 CCDC28A RHCE GADD45A NT5C3A VWDE PIP4K2A SLC25A21 TGM5 BORCS5 ATP5IF1 PLEKHA6 GSTP1 ANK1 OAF VDAC3 IFT27 CCDC124 KLF1 RIBC1 PMM1 MINDY3 PHOSPHO1 NOL4 CXCR3 TFDP2 HAGH YPEL5 TMOD1 SEPTIN4 RSAD2 NAT10 UBB RPS6KC1 SLC40A1 SPTA1 RGCC CXCL8 OAZ1 ECHDC3 SLC43A1 ACACB BLVRB BCL9L S100A8 AUNIP SEC62 TFRC TRAK2 SMG9 SLC25A37 PRDX2 GCH1 KPNA1 LXN SVIP MATCAP2 LGALS9 SH3BGRL GUCY1B1 RNF10 FAM241A XPO7 TOR2A FAM171A1 RELL1 PSMD9 MXI1 DMAC2L S100A9 S100A12 HECTD1 DCAF12 UBAC1
